Paper: PMC9117372
Source: Rummagene, which extracts columns of genes from supplementary tables. Genes are given as human symbols even where the study used another organism, and not in the table's order.

Column: 726_2022_Article_3146.nxml--Enzymes
Caption: neurodegeneration in mouse models and human disease has been recently reviewed (Bodakuntla et al. 202**1**)  Glutamylases and deglutamylases, protein substrates, and bond specificityGlutamylasesTTLL1TTLL4TTLL5TTLL6TTLL7TTLL9TTLL11TTLL13DeglutamylasesCCP1CCP4CCP5CCP6
Genes (12): AGBL1 AGBL4 AGBL5 AGTPBP1 TTLL1 TTLL11 TTLL13 TTLL4 TTLL5 TTLL6 TTLL7 TTLL9
